Paper: PMC11998602
Gene lists read by software from the paper's tables and supplementary files (Rummagene). Names were converted to human gene symbols, whatever the organism studied; row order is not kept.

Column: 18_2025_5658_MOESM5_ESM.docx-1-Gene_Name
Genes (28): ACTA2, ACTB, AMY2B, CFD, CFTR, EPCAM, GAPDH, GREM1, GREM2, KRT19, LGR5, MSX2, MUC1, NT5E, PDGFRA, PDGFRB, PDPN, PDX1, PRSS3, RSPO1, RSPO2, RSPO3, RSPO4, RUNX2, SOX9, TBP, THY1, VIM
